Gene lists read by software from the paper's tables and supplementary files (Rummagene). Names were converted to human gene symbols, whatever the organism studied; row order is not kept.

Genes (13): ASXL1, CALR, CBL, CHEK2, DNMT3A, EZH2, MPL, PTPN11, SETBP1, SF3B1, SH2B3, TET2, TP53
Column: 277_2021_4615_MOESM2_ESM.xlsx-Supplemental_Table_2-Unnamed_2
Caption: purity of > 50% were used. Additional patient data is given in Supplemental Table **1–2**  Supplementary file2 (XLSX 243 kb)

Genes (11): AREG, CYBB, DNTT, GAPDH, S100A10, S100A12, S100A4, S100A8, S100A9, TIMD4, VCAM1
Column: 277_2021_4615_MOESM2_ESM.xlsx-Supplemental_Table_3-Supplemental_Table_3_Primer_sequences
Caption: purity of > 50% were used. Additional patient data is given in Supplemental Table **1–2**  Supplementary file2 (XLSX 243 kb)

Paper: PMC8592960
